Gene lists read by software from the paper's tables and supplementary files (Rummagene). Names were converted to human gene symbols, whatever the organism studied; row order is not kept.

Genes (6): PHACTR1 TGFBR2 MEF2D LRP1 ASTN2 TRPM8
Column: v1.xml-Table_1-Unnamed_4

Paper: PMC3773912
